Paper: PMC9573863
Gene lists read by software from the paper's tables and supplementary files (Rummagene). Names were converted to human gene symbols, whatever the organism studied; row order is not kept.

Column: 41419_2022_Article_5320.nxml--Marker
Caption: not limited to: alpha-smooth muscle actin (α-SMA), fibroblast activation protein (FAP), fibroblast specific protein **1**  Commonly used CAF markersα-SMAFSP1FAPVimentinPDGFRPDPNCaveolin-1MeflinCD10GPR77
Genes (6): C5AR2, FAP, ISLR, MME, PDGFRB, PDPN
